Paper: PMC7152563
Source: Rummagene, which extracts columns of genes from supplementary tables. Genes are given as human symbols even where the study used another organism, and not in the table's order.

Column: v1.xml-Table_4-Gene_s_analyzed
Genes (9): IL6 HTR1A ANKK1 COMT CNR1 HTR2A DTNBP1 IGF2 DRD4
